Source: Rummagene, which extracts columns of genes from supplementary tables. Genes are given as human symbols even where the study used another organism, and not in the table's order.

Genes (11): TRIM28, TFAP2A, ZNF304, E2F1, BRF1, ID2, TGIF2LX, NRF1, ZBTB7A, THRA, PAX5
Column: msb201328-s3.xls-C8-Unnamed_1
Caption: Supplementary Table 2SeqPos analysis of transcription factor binding motif enrichment for binding site clusters (C1-11) identified through SeqMINER analysis

Paper: PMC3964312
